Paper: PMC6063450
Gene lists read by software from the paper's tables and supplementary files (Rummagene). Names were converted to human gene symbols, whatever the organism studied; row order is not kept.

Column: pgen.1007452.s006.xlsx-COJO-Unnamed_10
Caption: **S3 Table**  Results of sequential forward selection using the alternative methods including SYN+, COJO, impG+meta, REPLACE0, DISCARD.(XLSX)  Click here for additional data file
Genes (9): CHRNB3, CYP2A6, CHRNA3, CHRNB2, PDE1C, HYKK, INO80, GRM4, CHRNB4

Column: pgen.1007452.s006.xlsx-SYN-Unnamed_10
Caption: **S3 Table**  Results of sequential forward selection using the alternative methods including SYN+, COJO, impG+meta, REPLACE0, DISCARD.(XLSX)  Click here for additional data file
Genes (8): GRM4, CHRNB4, CYP2A6, HYKK, CHRNA3, CHRNB3, PDE1C, CHRNB2

Column: pgen.1007452.s006.xlsx-REPLACE0-Unnamed_10
Caption: **S3 Table**  Results of sequential forward selection using the alternative methods including SYN+, COJO, impG+meta, REPLACE0, DISCARD.(XLSX)  Click here for additional data file
Genes (10): MAGI2, GRM4, INO80, PDE1C, CHRNB3, CHRNA3, CHRNB2, CHRNB4, CYP2A6, HYKK

Column: pgen.1007452.s006.xlsx-DISCARD-Unnamed_10
Caption: **S3 Table**  Results of sequential forward selection using the alternative methods including SYN+, COJO, impG+meta, REPLACE0, DISCARD.(XLSX)  Click here for additional data file
Genes (9): MAGI2, GRM4, CHRNB3, CHRNA3, CYP2A6, INO80, HYKK, PDE1C, CHRNB2

Column: pgen.1007452.s006.xlsx-ImpG_meta-Unnamed_10
Caption: **S3 Table**  Results of sequential forward selection using the alternative methods including SYN+, COJO, impG+meta, REPLACE0, DISCARD.(XLSX)  Click here for additional data file
Genes (18): CHRNB2, IL6R, ITPKC, CHRNA3, PSMA4, GHR, CYP2A6, CHRNB3, KCNN3, ADAMTSL2, CYP2A7, SARDH, PDE1C, HYKK, SHE, GRM4, CHRNA6, ACTMAP
